Source: Rummagene, which extracts columns of genes from supplementary tables. Genes are given as human symbols even where the study used another organism, and not in the table's order.

Genes (538): AADAC AADACL3 ABAT ABCA4 ACER1 ACER3 ACOT11 ACSL5 ACSM3 ACTA2 ACVR1 ADAMTSL3 ADCK1 ADCY5 ADGRB1 ADRA2C ADRB2 AFG2A AFM AGMAT AGPAT3 AGPAT4 AGR2 AHRR AK7 AK8 AKAP12 AKTIP ALDH4A1 ALDOC ALOX12 ALPK3 ANKRD34B ANO2 AP3B2 APOBEC2 APOC1 ARG2 ARHGAP24 ARHGAP29 ARHGAP6 ASGR1 ASIC4 ASTN1 ATF3 ATF5 ATL1 ATOH8 ATRNL1 AVPR1B AWAT1 AWAT2 B4GAT1 BATF BCAN BCO1 BEAN1 BEST3 BMAL1 BMERB1 BTC BTNL9 C11orf52 C11orf96 C19orf81 C1QL4 C1QTNF12 C1orf21 CA3 CACNA1H CALHM4 CAND2 CASK CBLN1 CCDC178 CCL17 CCL3 CCL3L3 CCL4 CCL4L2 CCNO CCR5 CCR8 CCSAP CD79A CD8A CDKL2 CEACAM1 CENPV CFAP251 CFAP73 CGAS CHD5 CHGA CHORDC1 CHP2 CHRDL2 CILP2 CISH CLDN4 CLEC6A CLXN CNGB1 CNKSR3 CNN1 COL22A1 COL6A6 CP CRMP1 CSRP1 CSTB CTLA4 CTSW CUX2 CXCL10 CXCL5 CXCL8 CXCL9 CYP19A1 CYP27A1 CYP4F8 CYP7A1 DACT3 DAPK2 DAZL DBX2 DCAF4L1 DDIT4 DDX25 DENND1B DENND2A DERL3 DGAT2L6 DGKB DIO3 DIRAS3 DIXDC1 DMBT1 DMBX1 DNAH12 DNAH17 DOK4 DPF1 DSC2 DSCAM DTHD1 DUSP16 DUSP18 DUSP26 DUSP4 EFR3B EGR2 ELOVL3 EMX2 ENDOU ENTPD7 ERO1B ETV2 F3 FADS1 FADS2 FAM177B FAR2 FASLG FCAR FCMR FCRL3 FCRL5 FKBP11 FLG2 FLRT1 FMN2 FOS FOXC2 FOXL1 FRMD1 FZD5 GABRR2 GAL GALNT6 GDF7 GGN GJB3 GJB4 GLDC GLIPR1L2 GLIS1 GPD1 GPR84 GREB1L GREM2 GRIK5 GUCY1A2 GZMK GZMM H2BC11 H2BC4 H3C6 H4C14 HBA2 HBB HMGA2 HOMER1 HOXA10 HOXA2 HOXD10 HRC HRNR HS6ST3 HSD17B2 HTR7 HYCC2 ID4 IDS IGFL3 IGLL5 IL1B IL22RA2 IL2RA INKA1 INPP5A IQCJ-SCHIP1 IRAG1 IRF1 ITGA8 ITIH1 ITIH3 ITPKA JAKMIP2 JCHAIN JPH2 KANK2 KCNA7 KCNJ1 KCNJ15 KCNK3 KCNK7 KCNRG KCTD20 KCTD21 KCTD8 KLC3 KLHDC7B KLHL30 KLK1 KLRG1 KNOP1 KRT3 KRT31 KRT32 KRT34 KRT4 KRT40 KRT72 KRT74 KRT79 KRT85 KRTAP5-7 LCE4A LDB3 LEFTY2 LHX6 LIME1 LINC02798 LMOD1 LOC102723971 LOXL4 LPIN1 LPL LRRC2 LRRN4CL LTA LYPD1 LYPD2 LYPD6B LYRM9 MAP4K3 MARCKS MAT1A MC5R MCCC2 MCHR1 MEI1 MMEL1 MOGAT2 MPPED1 MS4A1 MSH3 MSRB3 MT1A MT1X MT4 MTMR12 MYH11 MYH15 MYH7B MYL4 MYL9 MYLK2 MYO18B MYOCD MYOM3 MZB1 NACAD NAP1L2 NEIL2 NEK3 NELL2 NEXN NKD1 NMNAT3 NPAS1 NPFFR1 NPHP1 NPL NRTN NTF3 NTN1 NTRK1 NTRK3 NXPE2 NXPH3 OLFM4 OLR1 OPCML OR51E2 OSCP1 OTOGL P2RX1 P2RY4 P3H2 PARD3B PARP11 PAX5 PC PCDHB5 PCSK2 PDCD1 PDCL3 PDE10A PDE3A PDE4DIP PDE7A PDHA1 PDIA2 PDZK1 PEX5L PFN4 PGAP4 PGCKA1 PGF PGR PIK3C3 PIM2 PLA2G7 PLAAT1 PLCE1 PLEK PLEKHA1 PLEKHA4 PLEKHG4B PLLP PLXDC1 PM20D1 PNLDC1 PNMA6A PNMA8A PNPLA5 POLD3 POU2AF1 POU3F3 PPBP PPP2R2B PRDM16 PRPH2 PRR4 PRUNE2 PTPN21 PTPRQ RANBP17 RASL10B RASL12 RBM47 RBPMS RBPMS2 RFLNB RHOB RHOH RNF122 RNF144B RNF180 ROPN1L ROS1 RPRML RRAD RXRG RYR2 S100A3 S1PR4 SALL4 SAMD4A SCEL SCN5A SCUBE1 SCUBE3 SDHAF4 SEC14L6 SEC24A SERP2 SERPINA12 SERPINB10 SIX2 SLAMF8 SLC1A6 SLC2A3 SLC30A10 SLC30A2 SLC35A2 SLC39A11 SLC43A2 SLC44A3 SLC46A2 SLC4A1 SLC51A SLC8A1 SMC1B SMIM38 SNCG SNTB1 SNX31 SOAT1 SOAT2 SOCS3 SORBS2 SORD SPAG17 SPATA32 SPDYE18 SPEG SPIN2A SPINK7 SPINK8 SPP1 SPRR4 SPTBN5 SRPK3 ST8SIA2 STAC STRA6 SULT1C2 SUSD2 SUSD4 SUSD5 SYNPO2 SYT9 SYTL3 TAFA5 TAGLN TCAF2 TCEA3 TCFL5 TCHH TECRL TENT5C TFF2 TGFBI THRSP TIPE3 TMEM130 TMEM132E TMEM135 TMEM191B TMEM229A TMEM271 TMEM91 TMEM92 TMIE TMPRSS12 TNFRSF10B TNFRSF9 TNFSF11 TNNC1 TNNT3 TPBG TPM2 TPPP3 TPSB2 TRABD2B TRAK2 TRAM1L1 TRAPPC3L TREM1 TREM2 TRIL TRIM46 TRMT44 TRPC6 TRPM2 TSKS TSTD3P TTLL4 TTR TULP1 UBD UBE2D1 UBE2U UBR4 UGT2A1 UGT2B11 ULK4 UNC13C UNC5A USP6 VASH2 VEGFD VGF VSTM2A VWA3A WASHC4 WFDC1 WNT2 WNT2B WSCD2 XCL2 XG XK ZNF154 ZNF34 ZNF436 ZNF518B ZNF556 ZNF559-ZNF177 ZNF568 ZNF595 ZNF677 ZNF681 ZNF80 ZP1
Column: CTM2-12-e976-s005.xlsx-tab_S2_DGEs_PsO_v_s_PsA-Table_S2_DEGs_between_Pso_lesion_and_PsA_lesion
Caption: For other six datasets, non‐lesional skin from same cohort was applied as control (Table **S3**)  Supporting Information  Click here for additional data file

Genes (537): AADAC AADACL3 ABAT ABCA4 ACER1 ACER3 ACOT11 ACSL5 ACSM3 ACTA2 ACVR1 ADAMTSL3 ADCK1 ADCY5 ADGRB1 ADRA2C ADRB2 AFG2A AFM AGMAT AGPAT3 AGPAT4 AGR2 AHRR AK7 AK8 AKAP12 AKTIP ALDH4A1 ALDOC ALOX12 ALPK3 ANKRD34B ANO2 AP3B2 APOBEC2 APOC1 ARG2 ARHGAP24 ARHGAP29 ARHGAP6 ASGR1 ASIC4 ASTN1 ATF3 ATF5 ATL1 ATOH8 ATRNL1 AVPR1B AWAT1 AWAT2 B4GAT1 BATF BCAN BCO1 BEAN1 BEST3 BMAL1 BMERB1 BTC BTNL9 C11orf52 C11orf96 C19orf81 C1QL4 C1QTNF12 C1orf21 CA3 CACNA1H CALHM4 CAND2 CASK CBLN1 CCDC178 CCL17 CCL3 CCL3L3 CCL4 CCL4L2 CCNO CCR5 CCR8 CCSAP CD79A CD8A CDKL2 CEACAM1 CENPV CFAP251 CFAP73 CGAS CHD5 CHGA CHORDC1 CHP2 CHRDL2 CILP2 CISH CLDN4 CLEC6A CLXN CNGB1 CNKSR3 CNN1 COL22A1 COL6A6 CP CRMP1 CSRP1 CSTB CTLA4 CTSW CUX2 CXCL10 CXCL5 CXCL8 CXCL9 CYP19A1 CYP27A1 CYP4F8 CYP7A1 DACT3 DAPK2 DAZL DBX2 DCAF4L1 DDIT4 DDX25 DENND1B DENND2A DERL3 DGAT2L6 DGKB DIO3 DIRAS3 DIXDC1 DMBT1 DMBX1 DNAH12 DNAH17 DOK4 DPF1 DSC2 DSCAM DTHD1 DUSP16 DUSP18 DUSP26 DUSP4 EFR3B EGR2 ELOVL3 EMX2 ENDOU ENTPD7 ERO1B ETV2 F3 FADS1 FADS2 FAM177B FAR2 FASLG FCAR FCMR FCRL3 FCRL5 FKBP11 FLG2 FMN2 FOS FOXC2 FOXL1 FRMD1 FZD5 GABRR2 GAL GALNT6 GDF7 GGN GJB3 GJB4 GLDC GLIPR1L2 GLIS1 GPD1 GPR84 GREB1L GREM2 GRIK5 GUCY1A2 GZMK GZMM H2BC11 H2BC4 H3C6 H4C14 HBA2 HBB HMGA2 HOMER1 HOXA10 HOXA2 HOXD10 HRC HRNR HS6ST3 HSD17B2 HTR7 HYCC2 ID4 IDS IGFL3 IGLL5 IL1B IL22RA2 IL2RA INKA1 INPP5A IQCJ-SCHIP1 IRAG1 IRF1 ITGA8 ITIH1 ITIH3 ITPKA JAKMIP2 JCHAIN JPH2 KANK2 KCNA7 KCNJ1 KCNJ15 KCNK3 KCNK7 KCNRG KCTD20 KCTD21 KCTD8 KLC3 KLHDC7B KLHL30 KLK1 KLRG1 KNOP1 KRT3 KRT31 KRT32 KRT34 KRT4 KRT40 KRT72 KRT74 KRT79 KRT85 KRTAP5-7 LCE4A LDB3 LEFTY2 LHX6 LIME1 LINC02798 LMOD1 LOXL4 LPIN1 LPL LRRC2 LRRN4CL LTA LYPD1 LYPD2 LYPD6B LYRM9 MAP4K3 MARCKS MAT1A MC5R MCCC2 MCHR1 MEI1 MMEL1 MOGAT2 MPPED1 MS4A1 MSH3 MSRB3 MT1A MT1X MT4 MTMR12 MYH11 MYH15 MYH7B MYL4 MYL9 MYLK2 MYO18B MYOCD MYOM3 MZB1 NACAD NAP1L2 NEIL2 NEK3 NELL2 NEXN NKD1 NMNAT3 NPAS1 NPFFR1 NPHP1 NPL NRTN NTF3 NTN1 NTRK1 NTRK3 NXPE2 NXPH3 OLFM4 OLR1 OPCML OR51E2 OSCP1 OTOGL P2RX1 P2RY4 P3H2 PANO1 PARD3B PARP11 PAX5 PC PCDHB5 PCSK2 PDCD1 PDCL3 PDE10A PDE3A PDE4DIP PDE7A PDHA1 PDIA2 PDZK1 PEX5L PFN4 PGAP4 PGCKA1 PGF PGR PIK3C3 PIM2 PLA2G7 PLAAT1 PLCE1 PLEK PLEKHA1 PLEKHA4 PLEKHG4B PLLP PLXDC1 PM20D1 PNLDC1 PNMA6A PNMA8A PNPLA5 POLD3 POU2AF1 POU3F3 PPBP PPP2R2B PRDM16 PRPH2 PRR4 PRUNE2 PTPN21 PTPRQ RANBP17 RASL10B RASL12 RBM47 RBPMS RBPMS2 RFLNB RHOB RHOH RNF122 RNF144B RNF180 ROPN1L ROS1 RPRML RRAD RXRG RYR2 S100A3 S1PR4 SALL4 SAMD4A SCEL SCN5A SCUBE1 SCUBE3 SDHAF4 SEC14L6 SEC24A SERP2 SERPINA12 SERPINB10 SIX2 SLAMF8 SLC1A6 SLC2A3 SLC30A10 SLC30A2 SLC35A2 SLC39A11 SLC43A2 SLC44A3 SLC46A2 SLC4A1 SLC51A SLC8A1 SMC1B SMIM38 SNCG SNTB1 SNX31 SOAT1 SOAT2 SOCS3 SORBS2 SORD SPAG17 SPATA32 SPDYE18 SPEG SPIN2A SPINK7 SPINK8 SPP1 SPRR4 SPTBN5 SRPK3 ST8SIA2 STAC STRA6 SULT1C2 SUSD2 SUSD4 SUSD5 SYNPO2 SYT9 SYTL3 TAFA5 TAGLN TCAF2 TCEA3 TCFL5 TCHH TECRL TENT5C TFF2 TGFBI THRSP TIPE3 TMEM130 TMEM132E TMEM135 TMEM191B TMEM229A TMEM271 TMEM91 TMEM92 TMIE TMPRSS12 TNFRSF10B TNFRSF9 TNFSF11 TNNC1 TNNT3 TPBG TPM2 TPPP3 TPSB2 TRABD2B TRAK2 TRAM1L1 TRAPPC3L TREM1 TREM2 TRIL TRIM46 TRMT44 TRPC6 TRPM2 TSKS TSTD3P TTLL4 TTR TULP1 UBD UBE2D1 UBE2U UBR4 UGT2A1 UGT2B11 ULK4 UNC13C UNC5A USP6 VASH2 VEGFD VGF VSTM2A VWA3A WASHC4 WFDC1 WNT2 WNT2B WSCD2 XCL2 XG XK ZNF154 ZNF34 ZNF436 ZNF518B ZNF556 ZNF559-ZNF177 ZNF568 ZNF595 ZNF677 ZNF681 ZNF80 ZP1
Column: CTM2-12-e976-s005.xlsx-tab_S2_DGEs_PsO_v_s_PsA-Unnamed_1
Caption: For other six datasets, non‐lesional skin from same cohort was applied as control (Table **S3**)  Supporting Information  Click here for additional data file

Paper: PMC9763538
